Paper: PMC2917904
Source: Rummagene, which extracts columns of genes from supplementary tables. Genes are given as human symbols even where the study used another organism, and not in the table's order.

Column: v1.xml-Table_2-Cytokine_Level
Genes (12): CCL2, CCL5, CXCL5, IL10, IL17A, IL1RN, IL2, IL4, IL5, IL6, TPO, VEGFA
